Paper: PMC9120926 (part 3 of 4)
Gene lists read by software from the paper's tables and supplementary files (Rummagene). Names were converted to human gene symbols, whatever the organism studied; row order is not kept.

Column: Table_8.XLSX-hsa-mir-520h-Target
Caption: miRNAs. We found target genes for 8 common miRNAs by searching the miRtarbase database (**Supplementary Table 8**)  Target genes corresponding to shared miRNAs  Click here for additional data file
Genes (1449): HEPH, FAAP24, RMND5A, MLLT1, TBC1D13, THAP6, SLFN13, SLC37A3, IDS, MANEAL, ZBTB5, RUBCN, PERP, PABPC3, TIMM10, TRIP13, TTC19, SLC14A1, NRP2, PEX2, HMGB3, CBX3, LACTB, SOX12, BMERB1, LAIR1, HOOK3, GREM1, COG4, TTN, POLR1E, LIN52, TRIM38, RNF170, ZC3H6, KLHL28, BCAS2, SLC26A4, SKI, BRCC3, ZFP91, TXK, AK1, SLC35F5, ZNF500, SEMA4D, VHL, DDOST, ITCH, ATXN3, IGF1, SMIM17, WWC3, ARF6, XIAP, CCL5, ISY1, TGOLN2, TBC1D24, PRNP, DEGS1, CCDC142, NRBF2, NLN, AGT, C1R, BMPR2, KCNK6, H1-0, DPP9, NEK8, DHX33, IRAK4, FOXK1, TIMM10B, RTN2, CHM, PRIM1, CDIPT, PFN2, PRUNE2, NME6, AKAP7, DNAJC22, WDR77, CYCS, DNAJC18, KDM2A, LIN7C, DOP1B, SMCR8, SYNPO2L, TRIM44, CEP19, SLC14A2, RIT1, TMOD3, TRIT1, CES2, RNF125, BCL2L2, AKAP12, BTNL9, ADAMTS5, CREB3L2, ANKS4B, CWC22, EMP1, KCMF1, ADIPOR2, EMP2, LEPROTL1, SEC16A, LRIF1, PCGF5, CFAP418, SET, DDI2, ZNF518B, TRPM7, PARM1, GFI1, NCBP1, TULP3, GNL1, NPHS1, F9, PCDHB9, ITGB1, IL17RA, ZC3H14, YOD1, FKBP14, EIF4E, GPRIN3, EIF5A2, TCFL5, MFAP3, CNKSR3, PDK1, CNOT6L, CUL3, POLM, H6PD, RGS17, RAB5B, HS3ST1, DCTN5, CHURC1, NUFIP2, SNAP47, TCHH, ZC3HAV1, RBPMS, QRFPR, MSH3, HES2, COQ7, INPP5B, ERI3, DNAJC30, ABCG2, PLIN3, CPT1A, RBBP4, TXNIP, ZFAND3, PGP, MCAM, CRLF3, GALNT15, TIMM22, MYO5A, MLLT10, BRWD3, E2F1, RAB39B, CLEC2D, SSR1, URB1, ORAI2, NFYA, KANK4, TOX3, DNAJC3, STX1B, CFL2, ZNF483, HDX, RFT1, PALM2AKAP2, MTMR7, CXorf38, NAA40, P2RX7, TAX1BP1, SPRY4, KCNJ9, PDHB, HIPK3, POLR3A, WDR82, HIF1A, METTL2B, CEP126, CYB5A, CTSB, GRB2, ASB6, AIPL1, PTGR2, DMTF1, PRKAB2, DUSP14, PSMA1, C7orf33, ZNF682, TTC4, INIP, ANKRD18A, FAHD1, GJA1, ACTN2, ALDH3B1, WASL, PDE4B, PNPLA3, UBE2G2, SLC2A3, C2orf69, GGT6, SLC25A33, SHROOM1, ZNF148, KIAA0319L, EBPL, IRAK1, ZNF347, KAT6A, KPNA3, RALGPS1, ORC6, UTP23, ZNF549, DYM, GCSH, CCT6A, ACOT9, SMAD6, TMEM127, MAP2K3, ALDH3A2, SH3BP5, ELAVL2, PSMA5, WSB1, ZNF514, C19orf47, PHC3, FZD6, ZNF106, PTAFR, XTBD1, CYP2W1, PTPN4, C1orf210, CD82, CPOX, KANSL1, FKBP1A, TMEM100, AREL1, ACOX1, FAM168B, POTEF, C1orf50, LDHD, PGM2L1, WDR43, SPATA13, MAGT1, RSL24D1, RUNDC1, TLR7, GALM, GUCA1B, SLC35F6, PTPRF, CFAP68, INO80D, WDR45B, MRM3, JHY, CRTC2, HAPSTR1, ANXA2, LCOR, ABCG8, GLRB, NR2C2, GPR65, SULF1, RANGAP1, CSDE1, SOWAHC, TRMT10B, PDLIM5, KIF3B, SERTAD1, UPK1B, MAGOHB, HYCC2, UBE2L3, MID1, COG8, NUCKS1, FZD3, KHDRBS3, NFATC2IP, CYBRD1, ARL16, SERBP1, ZNF280B, SLC28A1, CD24, DPY19L4, ARID4B, EIF4E3, FCF1, EIF4G2, RNF145, GAS7, PGCKA1, SH3BP2, PTRH2, SRP9, BTAF1, ASPH, FOXO1, PLGLB2, ZNF7, TBL1XR1, ENOSF1, SUPT7L, PXDN, SDC2, N4BP2L2, HS2ST1, CCDC93, HELZ, SMAD9, BCAS4, BRD9, MAPK1IP1L, COX20, GMEB1, ZNF518A, ZDHHC20, KLHL42, POLR2E, MIGA1, GALNT6, LSMEM1, SLC39A6, CUL1, HMGCS1, PYGB, SANBR, PLEKHH1, TMEM33, MSMO1, SNX2, RTCA, TMBIM4, RPA2, IL10, PRR11, ATG13, PITPNB, ZNF785, IKBIP, GRK3, CCSER2, PXYLP1, RITA1, RAP1B, RBSN, ARL6IP1, ZNF749, BTBD7, PGGT1B, GNS, NIPAL3, SHISA5, RINL, STRIP1, HAS2, ZBTB33, WEE1, RNF19A, ABHD17B, SRSF8, TMEM134, OSBPL2, NR1D2, MRPL44, NEK9, VDAC1, UGGT1, DHCR24, PDIK1L, CD47, FBXO27, ZNF611, MICA, TRAPPC8, RNF41, CIPC, RABGAP1L, RABIF, SPRING1, BPNT1, MR1, CREB1, PRKAA2, FBXL5, WDR7, ZNF385A, MYO1F, EEA1, CHST4, CEP68, GK5, AFG2A, MSL1, TSPAN9, TSC22D1, RNF19B, CIBAR1, UTP14C, ZNF304, EID2B, MASTL, MMP2, CDT1, CRK, TMEM50B, QSOX1, FAM217B, DDX3X, RACGAP1, PRPS2, MRI1, NOTCH2, CERS5, SGK3, RAB11FIP5, GRM6, MBOAT2, METTL2A, APOBEC3F, MOSMO, RBM18, ZNF664, EIF2S1, MRPL57, ATG2B, DCP1A, ZNF446, DNM2, MEAK7, STAU2, ATF7IP2, CRYZ, CCL8, PPP1R12A, DSEL, FOLR1, CAST, MAPT, SLC25A36, ZNF776, MSANTD4, ADCY7, RNF141, MARCKS, F2RL1, GM2A, WDR13, ATP1B1, XAF1, DAP3, EEIG2, SPRED1, SLK, TIPE3, MRPS16, ZNF561, TLCD2, TLN2, IP6K1, RAB3B, SNTB2, CRAMP1, LBR, HMGB1, MCUR1, CDK12, KBTBD6, FAM89A, VPS26A, TIPE1, PARD3, ANXA4, SYT17, PAG1, PMAIP1, CCDC88A, ADORA2B, IFNGR1, HSPA4L, TRIM31, FNDC3A, LGSN, KLHL32, NSUN4, ZNF587, IVD, SLC38A2, STAT3, GTF2H2, MORC3, SRSF7, SPOCK1, IL1R1, ENPP5, TRIM26, GOT1, DRAXIN, LAMC1, SH3BP4, METTL21A, SLC38A1, SLC30A6, OGA, SAMTOR, CAPN7, CENPL, SCML1, APEX1, HILPDA, GTF2IRD2, MYLK3, BDKRB2, RANBP6, FBXO32, SLC12A6, GSTM3, TMEM209, PITPNA, CCDC125, SAMD8, SMIM14, MYH9, ARMC8, RAB22A, CYP20A1, LGALS8, KPNA1, TBL1X, CASD1, LUC7L3, ZBTB34, GPM6B, ZMIZ1, ACP1, RFXAP, RRP8, ZFHX3, LRRD1, NUGGC, RPS15A, DCAF13, MELK, PHF20, NBPF11, ALDH9A1, DMC1, TRIM58, TCF7L2, RPL13, MED16, RAD1, KIAA0930, LONP2, NPM3, MAN1A1, MPLKIP, IL6R, ZNF426, SERINC1, RASSF3, RRP36, TBC1D15, MLLT6, ILRUN, ZBTB6, ELL2, MAPK14, SDR16C5, SAP30BP, SNX29, CLEC7A, LRP2BP, TCF7, LCA5, ZYG11A, TSHZ2, BCOR, GK, AK5, STX4, BKGD, TNFSF15, FADS6, TAB1, CAV2, PRPF4, FHDC1, OSER1, IBA57, ST8SIA3, SLC25A15, SEMA5A, NUDT21, RNF128, WNT5A, PDE6A, DMD, TSPYL1, PIK3C2B, DNAJC21, SCML2, PRSS23, COG5, MIER1, TECPR1, INAFM1, MXI1, ZNF320, GLCCI1, ATG10, SRSF6, UBA5, EIF2AK4, RBBP5, REL, ENTPD1, SPTSSA, PIWIL2, EOLA2, FLVCR1, RPN1, ELK4, TSPAN6, TMEM234, SMIM3, CTSK, UBOX5, CEP104, MTDH, FBXL20, TNFRSF9, CRIPT, GMEB2, DIS3L, RFK, RPS23, NUDCD3, GTF2H3, ZNF24, MTRFR, PCYT1A, C9orf78, ZNF780B, PHACTR4, PTPN1, POLR3F, HNRNPA3, RCAN2, ADAM22, CBX1, BTG2, MAPKAP1, TP53INP1, HELZ2, IREB2, EIF2B2, PLXDC1, BRCA1, ARL4C, SRCAP, SPTY2D1, APOH, LNPK, PLEKHH2, HDAC1, ERH, PHYHIP, INPP5F, BDP1, MIER3, CCDC198, PUM2, MTMR9, KLB, ME2, EAF1, CHERP, STX12, OPTN, TXNDC15, TENT5A, FECH, LRRFIP2, ETFBKMT, NEK1, ACTR2, ZNF557, ATF7IP, CALN1, NCOA5, UBE3C, CMTM6, PAH, RAB11FIP4, MRPS10, DLG1, NFKBIZ, SRSF10, CDS1, IRGQ, CREBZF, SUDS3, PXMP4, NDUFC2, TBC1D5, CCDC90B, RTKN2, SIGLEC11, ZNF621, RBMXL1, VLDLR, INSR, SMYD4, LRATD2, GATD1, GNB1, ATP5PB, ZNF554, SYT1, DCTN4, PEX13, ATP2B1, ZNFX1, GNB5, AKIRIN1, PARVA, FEM1A, INKA2, MED28, ZNF556, ZBED1, FICD, SDE2, MAPRE1, SGO1, TMEM41A, NHSL1, RTL6, SPIB, DNM1L, DHODH, ATP1B3, DENND5B, G2E3, ZNF670, DBX2, ZNF318, TNRC6A, SCAI, BEST1, GPATCH11, ZNF445, COX18, TUBGCP4, NRBP1, CA12, FAS, TLE4, CCDC30, TMF1, C8orf44-SGK3, WDR89, CLGN, CAPZA2, CD59, CXCL5, GTPBP10, MRPL22, KPNA6, ZBTB25, BCL2L15, MLXIP, NRAS, ZNF841, C17orf75, EPM2AIP1, NOL9, PTK6, NMD3, MED18, ENAH, DNAJB6, PLEKHA1, C11orf98, CD84, MCFD2, ZNF160, GLDN, SNW1, SMIM7, ZNF492, HIPK2, PRRX1, ARPC4-TTLL3, TWF1, ITPRIPL2, TNRC6B, THRAP3, RNF216, C18orf54, DNAL1, RPL14, RNF34, RHBDD2, CSF2RA, MEDAG, SIRPB2, TMEM154, GTF2IRD2B, ENTPD7, KLHL8, TFDP2, PARG, IDO1, RPL15, EIF4EBP2, ADAM12, VWA5A, SYNPO2, ZSCAN26, TGFBR1, KIAA0753, PDCD4, ADIPOR1, PPFIA1, SLC25A44, TRDMT1, FXN, RNF144B, ZFP82, IFT22, PHAX, CLASP2, EXD2, MFSD11, S1PR3, FOXQ1, SEMA4C, SPN, CBLB, PSMD9, KIF3A, TFCP2L1, NHLRC3, WDR26, GLYR1, FNBP1L, TNFRSF10D, FAM20A, UPF3A, RNF222, MED13L, ASAP1, CSGALNACT1, ZMAT3, MAP9, POLH, CUL4A, SYNJ2BP, CHRNB1, DGKE, CHMP4C, PLSCR3, ASAH1, CELSR3, GLB1L3, TCF12, COA8, RAB21, LY6G5B, CASP8, ZNF665, CAMK1D, CBX2, ALG1, TSNAX, CAPN2, NKIRAS2, PNRC1, KCNK10, ITGA2, RBM8A, CAB39, MYCBP, EDEM1, ZNF43, DBT, LNPEP, MRTFB, TRIM56, PTPN11, CENPP, RABGAP1, SMG1, GLTP, YIPF6, EBNA1BP2, USP24, SLC28A2, COX19, PLPP5, MORC1, CHRM3, TNFRSF21, ZNF865, CCND1, NABP1, TRAM2, DNAAF10, ABL2, XG, SOCS7, ATRX, BMP8B, ATP6V0E1, GASK1B, LARP4B, AGFG2, CAMK2N1, USF3, TMT1A, SLC35E1, ZMPSTE24, TMEM38A, DUXA, CDKN1A, CUBN, COL5A2, EOLA1, TBC1D8B, AKT3, FAXDC2, ABLIM1, RGPD6, ACTB, LYRM2, MAVS, DCAF10, DDX3Y, SATB2, LIMK1, DESI1, NR2C1, KDM5B, GNL3L, SDHD, GOLGA3, DDX51, MAN2B2, PCDH11Y, H2BC11, LDLR, TRIB3, MKLN1, MAPKAPK5, RGPD5, CYB5B, PRKAA1, XPO4, FXR1, RSL1D1, BNC2, ABHD15, KIAA1143, SLC7A14, RHOA, QNG1, ZNF714, SF3B3, RIMOC1, DNAJB13, CCDC77, CNNM2, DCBLD2, PABPC1, PIK3C2A, TRIM66, MTFR1L, DYNC1LI2, PEG3, PNPT1, AP1S3, NXF1, MICOS10, RPL7L1, SLC12A7, GOLM1, DSTYK, SYNCRIP, TMEM168, MEGF9, NBN, DENND4C, ZNF436, EPCIP, HM13, PELI2, VPS4B, UBA6, TIPRL, KCND3, EPN2, PPP2R5E, ZNF766, PLEKHB2, IGFBP5, TENT4B, GTF2H2C, VPS53, CYTH2, ZNF84, KLF10, AKR7A2, YIPF5, NECAB1, TRPS1, VCAN, EPDR1, KLF11, KLHL11, G3BP1, TNFRSF19, TTC3, RAP2C, HYCC1, CAVIN1, XPNPEP3, JMJD6, CSRNP3, SPPL3, TRIM22, GFPT1, PGPEP1, BNIP3L, SLC7A11, PLGLB1, LRP8, CEMIP, UBL4A, ZNF586, TMPO, TIMM50, CAV1, DNASE2, ZNF174, NUP58, MTURN, KATNBL1, HIP1, ATPAF1, GPC6, DNAJB1, RBM41, C17orf58, C6orf89, CDC40, MAP3K7, NKD1, SMC1A, DDX47, DIXDC1, CCDC69, ETF1, MOSPD1, EP400, ME1, FBXL7, MKI67, KHDRBS1, LPAR2, PAFAH2, LPCAT1, MRPS18B, NATD1, TKFC, MCHR2, DAZAP2, ESR2, CNDP2, GNAQ, QSOX2, POU2F1, DYRK1A, GNAI3, SLC67A2, SUGP1, FGFR2, IPO5, XRCC6, KIF1C, RANBP2, MBTPS2, TNFSF14, NSD2, RBFOX2, SELENOT, PLRG1, LIN28B, INTU, TNFRSF1B, ARLN, VEGFA, GID8, MIXL1, MAGI3, CEP72, B4GALT5, ZYG11B, AGMAT, DCAF7, PTGIS, EFCAB14, RNF115, MTMR3, GRB10, TBX18, PRXL2A, FUT6, CD68, GTF2H5, CSGALNACT2, ZNF317, PECR, COA7, ZBTB8A, GNAL, GPR157, RAD23B, JKAMP, MED20, SLC16A13, TBC1D12, PDP2, GNPNAT1, GLRX, PRR5, SLC19A3, UQCRB, RESF1, BAG1, EHMT1, VBP1, PFKFB3, NFKBIB, ASB16, BTBD3, SLC50A1, HYPK, CACNG4, AP5M1, ELAPOR1, WDR53, LMAN2L, PANX1, FXYD5, AMOTL2, C15orf40, ZNF793, GYS1, PRICKLE2, SERF2, NMNAT1, SRSF11, LARS1, RHOH, PKP1, GOLGA1, CRISPLD2, RPRD1A, CSTPP1, IFIT5, PPTC7, OCIAD1, AKAP11, PDE4C, ISCA2, GATAD1, WBP1L, BHMT2, RRP7A, RECK, PANK1, GGPS1, ARF1, NXPE3, KREMEN1, ZNF578, MRPL35, SLC1A5, TNIP3, AGPAT5, HEATR5A, KLHL15, ZXDC, HAUS2, CREBRF, METTL4, PPM1A, KDM2B, FUCA2, SGTB, ZNF627, HIF1AN, ZBTB40, PRRG4, ZNF626, BAGE3, TMEM123, CXCL12, CALU, ERLIN2, LLPH, PTGFRN, FN3KRP, EIF3H, FYRD1, RGPD8, TRAF3IP2, ATAD1, TCIM, ANKRD50, FRMD6, IFNAR1, AAK1, ID1, ERP44, SCAMP1, NUDT3, RAP2B, ADGRL2, DNAJB4, COMMD9, ZNF275, POLR2D, JARID2, WWC1, SNAPC3, SFRP1, LYRM7, MXD1, SLC35E3, ZNF234, FEM1C, SREK1IP1, SIDT1, GBP4, SBNO1, KCNA7, MFSD8, CD28, SIK2, MRPL52, ZDHHC9, ANP32A, RIMKLB, EFNB2, ZNF618, SYAP1, C4orf46, CTNNB1, CHIC1, DCAF8, KLF4, TFPI, CPM, DELE1, DNAJC10, ZNF689, ID3, PCYOX1, YPEL2, TNFRSF10B, LSM3, PLEKHG4B, AS3MT, ANP32E, PNMA8A, RND3, RAB2B, GEMIN8, SORD, UBE2V2, CKAP4, COPA, ESYT2, MUC20, ARHGAP42, TXNDC5, SLC6A4, TRIB1, SWAP70, ABHD18, NUDT4, PEAK1, HERPUD2, DDX55, IFIT3, OXGR1, VSIG1, TPM4, IYD, B4GALNT3, VOPP1, FOXRED2, MIMS2, MEGF8, ZC3H12D, PVR, IRAK2, LIMS1, TIGAR, SEMA3E, USP3, FAR1, RNF149, ICA1L, ZNF716, CNOT6, CIAO1, HSCB, PRKN, DFFA, AZIN1, CARHSP1, JADE1, LIPA, NMT2, PAPPA, FAM120A, C14orf119, L1TD1, OSGEPL1, NEDD9, CLSPN, MTMR2, COX11, HINT3, MAP3K20, CMBL, MRPL30, F2R, COPS8, GCAT, C7, RNMT, PRKX, RTF1, PPP1R3G, C21orf91, XRRA1, NUMBL, GCC2, B2M, FZD5, PAQR5, GRAMD4, OAZ1, CDH6, IL12A, TMOD2, RUNX1, SPECC1L, RPS6KA6, DDX27, MFSD2A, GPR155, GPR137B, GNB4, TVP23B, SAR1A, STAC2, SMAD5, ERBB3, USP15, NCOA4, RC3H1, ZNF667, FLRT2, TP53INP2, IL6ST, ENTPD4, CHCHD3, PPT1, CBX5, TSPAN17, ZNF454, PCDH11X, DTX3L, CSTF2, SAXO6, EEF1A1, FLT1, SLC30A7, KLC1, TRAK1, CXCL10, EFCAB11, ZNF697, ANAPC10, STAT5B, SRSF3, JRK, IKZF5, RPL37A, METTL8, NUBPL, KLHL27

Column: Table_4.XLSX-Sheet1-node1; Table_4.XLSX-Sheet1-node2
Caption: the STRING database, we obtained the PPI network with 114 nodes and 738 edges (**Supplementary Table 4**)  PPI network analysis results of shared genes  Click here for additional data file
Genes (114): ENTPD2, DUT, ZNF165, SLITRK4, ACRBP, RAB38, TAGLN, LCAT, PDZD8, LEO1, MCM4, PICK1, SLFN11, FYB2, CREB3L1, ARRDC1, CD109, LYN, GLIS2, CITED4, METAP1, ENPP4, PYM1, CBX6, GNG10, H2AZ1, ATP1B2, HDAC5, IKBIP, IGSF8, P2RY14, SUGT1, ADGRL1, MEF2C, SH3GLB2, PNMA2, NOXA1, TRIM6, PLA2G7, RFC4, TRPM2, DACH1, ABCB9, GALM, LDHB, NHERF2, ESRP1, ITGB4, BAIAP2, FSTL3, SPATA20, FKBP8, STXBP2, CMIP, SYT1, TSC2, ARL4D, EML1, CLASRP, SLIRP, GNAQ, KLF2, AP3M1, TRIM59, LYAR, DIRAS3, SYNPO, PHAF1, CNKSR1, MOCS1, VPS37B, PXK, TMEM64, STIM1, IFIT1, HPS5, GYS1, PRRX1, SLC67A1, CSRNP1, CRIP2, RAMP2, NRGN, PSIP1, PLXDC2, DHFR, FEN1, MCC, IFIT3, TSPOAP1, KLK10, NPTXR, NUP107, ANGPT2, PTPRO, RAB8B, FAM174B, TTC8, FOSB, PCIF1, TRIP10, PIM3, LRRCC1, F13A1, ADGRL3, RBBP8, IL18BP, SLC25A29, ZNF362, JUP, ABHD8, ADAP1, PRRT2, MRPL18

Column: Table_3.XLSX-negative_gene-ADAP1
Caption: We obtained 73 and 50 genes (Figures 4A,B, **Supplementary Table 3**)  Shared genes for EMs and RPL  Click here for additional data file
Genes (71): SLC25A29, SLITRK4, IFIT1, PLXDC2, IL18BP, RFC4, CMIP, LEO1, LCAT, EMILIN3, SLIRP, FEN1, PHAF1, PNMA2, CLASRP, SYT1, ZNF165, FYB2, KLF2, STIM1, PLA2G7, F13A1, ZNF362, DACH1, KLK10, ATP1B2, TSPOAP1, FAM174B, DHFR, TRIM59, SYNPO, ADGRL1, DIRAS3, DUT, GALM, PSIP1, CST1, NOL3, NUP107, METAP1, H2AZ1, LYN, RAB38, TRIP10, ABHD8, TRIM6, CNKSR1, PRRT2, HDAC5, TMEM64, ESRP1, P2RY14, LRRCC1, ITGB4, PDZD8, MCM4, TAGLN, NRGN, ANGPT2, JUP, PCIF1, FOSB, CALCOCO1, CD109, MRPL18, RBBP8, LDHB, ADGRL3, ENTPD2, PYM1, NPTXR

Column: Table_3.XLSX-positive_gene-ABCB9
Caption: We obtained 73 and 50 genes (Figures 4A,B, **Supplementary Table 3**)  Shared genes for EMs and RPL  Click here for additional data file
Genes (49): MOCS1, TTC8, CREB3L1, PIM3, SPATA20, CSRNP1, PXK, ZNF670, SH3GLB2, TRPM2, FKBP8, LYAR, SACK1F, SUGT1, YIPF2, CRIP2, ENPP4, GNAQ, TSC2, CITED4, IKBIP, SLFN11, ACRBP, FSTL3, IFIT3, CBX6, PTPRO, EML1, AP3M1, SLC67A1, PRRX1, NHERF2, GNG10, HPS5, STXBP2, GYS1, IGSF8, GLIS2, TMEM141, MCC, BAIAP2, VPS37B, NOXA1, ARL4D, RAMP2, MEF2C, RAB8B, ARRDC1, PICK1

Column: Table_3.XLSX-shared_gene-ADAP1
Caption: We obtained 73 and 50 genes (Figures 4A,B, **Supplementary Table 3**)  Shared genes for EMs and RPL  Click here for additional data file
Genes (121): PRRX1, PNMA2, FSTL3, HDAC5, RAB8B, DACH1, RFC4, LDHB, TRIM6, DHFR, PRRT2, CST1, TRIP10, SLIRP, METAP1, ABHD8, SLITRK4, ATP1B2, PXK, CALCOCO1, CMIP, PHAF1, ACRBP, MOCS1, PLA2G7, KLF2, CITED4, SYNPO, PDZD8, ARRDC1, CREB3L1, TSC2, TSPOAP1, ENPP4, CBX6, ABCB9, STXBP2, BAIAP2, HPS5, STIM1, IL18BP, ZNF670, MEF2C, NRGN, PTPRO, EMILIN3, PIM3, FYB2, MCC, CSRNP1, ADGRL1, TRPM2, SPATA20, RBBP8, PICK1, LRRCC1, SLFN11, H2AZ1, P2RY14, CRIP2, MCM4, GLIS2, NOXA1, TMEM64, FEN1, GALM, CD109, NUP107, KLK10, CNKSR1, TMEM141, PLXDC2, TTC8, ZNF165, ESRP1, IGSF8, LYAR, ARL4D, FOSB, FKBP8, CLASRP, ENTPD2, DIRAS3, NHERF2, EML1, ITGB4, NPTXR, ADGRL3, YIPF2, RAB38, GNAQ, LYN, JUP, GYS1, IKBIP, SH3GLB2, TRIM59, PYM1, NOL3, IFIT1, RAMP2, DUT, ZNF362, F13A1, PCIF1, SLC67A1, VPS37B, GNG10, FAM174B, AP3M1, ANGPT2, LEO1, PSIP1, SYT1, SACK1F, MRPL18, SUGT1, LCAT, TAGLN, IFIT3, SLC25A29

Column: Table_9.XLSX-Sheet1-AP3M1
Caption: software was used to visualize the regulatory connection between miRNAs and mRNAs (Figure 6B, **Supplementary Table 9**)  MiRNAs-mRNAs regulatory network  Click here for additional data file
Genes (44): ZNF362, SLIRP, YIPF2, AP3M1, BAIAP2, MOCS1, ZNF670, GYS1, MEF2C, SUGT1, SYT1, STIM1, TRIM59, PRRX1, PDZD8, LDHB, EML1, MCC, TTC8, RAB8B, FAM174B, SLITRK4, PIM3, HPS5, ADGRL1, CSRNP1, ITGB4, CD109, SLFN11, LYAR, CRIP2, CBX6, GNAQ, SLC25A29, CMIP, TMEM64, IKBIP, EMILIN3, METAP1, IFIT3, ENTPD2, GALM, ENPP4, PLXDC2

Column: Table_2.XLSX-blue-A2ML1
Caption: the gene modules “brown,” “turquoise,” and “gray,” which contain 293, 370, and 411 genes (**Supplementary Table 2**)  Four gene modules associated with RPL  Click here for additional data file
Genes (331): STX2, SLC12A6, GIMAP2, MCAM, ATP6V1G1, WWC1, HOMER2, GMPR, RAB32, GLIPR2, NOXA1, CITED4, PSCA, PMM1, ATP6V1C2, SCGB1D2, FLRT3, PRDM1, TXNDC16, HSPA12A, CAPN6, TM4SF4, TMEM132C, CDC42BPG, EDA, ADAMTS3, GSN, PLA2G4A, IGSF6, ABO, DUOXA1, PDE3B, MX1, PNMT, UGT8, LRRC52, SPATA20, FAP, CHKA, WTIP, PTPRO, GNMT, AZGP1, GOLPH3, DDIT4, APOO, RUNX1T1, MFSD6, FZD5, SOX7, THBS1, TPM4, LRRC1, RAB20, NALF2, FAM107A, ITGBL1, IKBIP, ZNF662, FOXC1, RAB27B, BTNL9, TPPP2, TSC2, YIPF2, STXBP2, MMP24, ST6GALNAC1, EGR1, MCOLN2, INHBA, CA4, TLE3, FOXA2, ANO10, HLA-DRA, B4GALT1, CAPS, TUBB3, BMPER, HMGCS2, LINGO3, PGAM2, KHDRBS3, VPS37B, CRIP2, PRRX1, HADHB, PDE6A, BEND6, GYS1, ZDHHC11, SULT1E1, MLPH, LPAR3, CHST15, LXN, UNC5A, MACC1, CREB3L1, TNFRSF13C, MAN2A1, SPON1, GSTO1, COL12A1, RSPO3, RANBP17, CIBAR1, FRYL, CARD16, FETUB, GNG10, TMEM141, BIK, FAM13C, KCTD15, SUSD4, LUM, NHERF2, CD86, STX19, CNFN, PGM2L1, GJA1, GLIPR1, MOCS1, CNST, PRSS23, GNAQ, IGSF8, TGFB3, CSRNP1, ANTXR1, TRIM2, WT1, ATP2B2, ARL4D, OVOL1, ANGPTL2, TMEM91, ATP1A1, SLC7A4, SYBU, LRRC2, PAX2, CA12, ADPRH, FGF14, AOAH, MCC, SLFN11, WNK4, LCN12, FRK, PDPN, CBLC, TEK, C1orf115, PXK, CES3, ABCB9, ABCG1, MCCC2, KCNK6, CYTL1, CDC14B, SNCA, USP54, EPB41L4B, MPZL2, DCXR, CCDC80, PRKX, MOGAT1, MFAP4, EPHX4, CAMP, WHRN, TIMP2, RAB11FIP4, ASPN, DUSP4, MCEE, NUDT16, NUDT4, RAB8B, ANKRD35, LYPLA1, PTH2R, RASSF10, UBASH3B, BDH1, LYAR, SACK1F, PCSK6, TRAK1, PRKAG2, GLIS2, TLR5, PHF8, TSPAN33, CORIN, HLA-DOB, PXMP4, TNFSF11, MERTK, CENPV, KYAT1, OAS2, TTC8, CNGA1, DUOX1, FUS, CHEK2, NRSN1, SLC67A1, SOX6, ANKRA2, CHST4, DAPK2, SLC6A2, WNT2, RSPO1, CALHM6, TPD52L1, FOLR1, DKK2, FKBP8, ANKH, FSTL3, SUGT1, SNX30, TMEM268, AGK, FXYD4, CMYA5, MEF2C, RTP4, TAP2, SULT2B1, PTGS2, AKAP19, CABYR, CBX6, ALKAL2, SLC4A3, NMB, PIM3, PLD5, LCN15, ALDH3B2, CDC14C, JMJD1C, CISD2, PLA2G4D, PYY, LIN7B, PAPSS1, IFI27L2, TSPAN13, TNFSF13B, TRPM2, PICK1, CNN1, PDZD2, SYTL2, GPT2, HTRA1, AK7, HLA-DPA1, PLAUR, MRGPRF, HMOX1, ANGPT1, TMEM47, HPS5, RAMP2, DUSP14, SLC39A2, ADIPOR2, ACRBP, IRAG1, ADAMTS6, ZNF670, PDZK1, CKMT2, DGKD, SAMD10, FRRS1, NLN, ENPP4, CFB, HAPLN1, BCL2, IFIT3, TTC21A, CAMK2B, ARRDC1, RAB15, RRAS2, L3MBTL4, BAG2, IL1R2, XAF1, BAIAP2, HOXA7, ADAMTS8, SH3GLB2, SLC43A3, FEZ1, CPT1A, DSE, CNTN3, PPP1R1A, PLD1, NEK6, ALDH1A2, EML1, ISG15, TMEM139, ZSWIM4, SIDT1, KRT8, BMAL2, IRF6, GPR15LG, AP3M1, DNAJB13, SLC25A38, CLEC4A, ACAA2

Column: Table_2.XLSX-brown-ACSL5
Caption: the gene modules “brown,” “turquoise,” and “gray,” which contain 293, 370, and 411 genes (**Supplementary Table 2**)  Four gene modules associated with RPL  Click here for additional data file
Genes (283): PSIP1, CWH43, PHAF1, GNG2, CFI, UCHL1, DACH1, CRADD, CLDN7, FEN1, SRI, ANO1, EMD, ADORA1, ZDHHC12, PDE7B, LLGL2, TRABD, NDN, C7, NOL3, LONRF3, CHML, AMPH, ORMDL2, RPS12, CFHR3, TMEM120A, TACSTD2, FBXO27, PARD6G, EPHB2, PIGZ, ANP32E, SLC1A4, CCNF, COPG2, PGBD5, ADAP1, SYT14, PCDH19, SGPP2, CYB561, SFRP4, CMTM3, CDH24, MYH10, DEK, DMRTA1, KCNH2, TBX3, LRRCC1, IFI44, IRF2, ZNF750, FAT1, JUP, MARCKSL1, CCND2, PNKD, RYR3, APEX2, ISM1, SLC25A29, DUT, IL17RD, S100A11, NPM3, RAB38, DKK3, LMTK2, SYT1, CHSY1, JCHAIN, AJUBA, ST6GAL2, C19orf53, RGS11, PCGF1, CORO2B, IGLL5, STXBP5, GLRX, IGSF22, KCNB1, MBOAT2, PTCH1, NDRG4, NME7, HSBP1L1, CDK6, GPR20, SLC34A2, SPATA2L, METTL18, THY1, CAND2, TRIM6, ITGA11, BEND5, RAB4B, WIPI1, JOSD2, APOLD1, SNORC, MICA, WNT5A, PRSS16, PIWIL4, CDC42EP2, TMCC3, SEMA3B, TRMT9B, CGA, TYRO3, VPS18, ITGB4, TWSG1, EEF1AKMT3, CEACAM3, CDH11, DNMT1, ARHGAP20, PTGFR, ATP6V0B, ADGRL3, LPCAT3, HOXB5, C19orf33, EPHA4, SMOX, GPR37L1, EGFL6, PYDC1, NPC1, STX12, ADIPOR1, CLDN11, FZD4, KCNK13, TMC4, BCL6B, SEMA3E, SACK1H, C18orf54, ARSD, CDH16, HLTF, GOLIM4, STARD4, ICA1, LDHB, LRFN5, MCM4, KRT31, PCDHAC2, H2AZ1, EZH1, NUP107, MAGEH1, IFIT1, SLC50A1, VAMP8, MMP12, TESC, ELN, FHL2, EDEM2, ZNF114, TRIP10, WDR91, BICDL2, PJA1, PSTPIP2, PITPNM3, SPRED1, PRB3, RASSF6, TSC22D1, ATG4A, HSD17B2, CXXC4, F13A1, KRABD1, PLLP, ENTPD5, DIRAS3, PMAIP1, ATP7B, RPH3AL, C3orf70, CENPK, ZBTB10, DBN1, TMEM64, LIPA, TNFRSF1B, CST2, PRR5L, GOLGA4, KIF5C, CD109, CFH, SOX3, LHFPL4, SGK1, IRAK1BP1, PLEKHM1, DNAJC18, IRF8, CNKSR1, EDIL3, NAP1L3, PKP3, FGL1, DHFR, ATG16L1, NRG1, RASAL1, ADGRB3, SPIN4, FXYD1, FBXO8, ZNF90, MARCKS, RFC4, HGD, PAX4, CNTNAP2, TMEM35A, KRT83, MAPK8IP1, ARHGAP28, NACA, ARHGEF5, H4C8, AP2A1, AGT, GPX7, GALM, P2RY14, TMEM102, ASTN1, CALCOCO1, ZNF488, TRIM59, SLC5A3, DDIT4L, SHROOM2, CIB1, TMT1B, SPIN1, HNRNPAB, GABRP, TTC9, KLLN, CD200, FCHO2, PTPRD, STIM1, PLXDC2, LRP12, UCP2, FMO5, CDK14, ASPNAT, CLPTM1, CST1, RAB11FIP1, PTPRM, PTGDS, PACSIN2, SRSF12, SOX4, STBD1, POPDC1, SLIRP, PPP1R36, TSPOAP1, IZUMO4, SALL2, GPR19, STS

Column: Table_2.XLSX-grey-AADAC
Caption: the gene modules “brown,” “turquoise,” and “gray,” which contain 293, 370, and 411 genes (**Supplementary Table 2**)  Four gene modules associated with RPL  Click here for additional data file
Genes (354): ZNF138, RINT1, CD2AP, C11orf87, TEKT2, SOHLH2, ZNF732, CTSZ, LACRT, PDILT, DICER1, SH2D5, EPPK1, UCMA, ZNF277, VENTX, BCL10, CLMB, SPATA31G1, GAL3ST2, GREM1, TAF15, PPP6R1, HRK, CIMIP1, R3HDML, CXCL11, CFAP52, VPREB1, RIIAD1, MRPL18, C9orf152, PFN1, ZIC2, EDARADD, SLCO5A1, TAAR2, VN1R2, CA3, S100A7A, LARS1, PEX5L, CACNG3, CD80, BTBD16, TRIM63, TSPAN18, IDH2, YKT6, PRSS36, ADCYAP1, OR5L2, IL13, CD27, TNNT2, PRKAG1, STMN4, MYH2, DHRS9, KLF2, RBM17, ZSCAN4, TASOR2, CD40LG, UBAP1L, OR2B3, H4C7, TRIM29, NPBWR1, CNIH2, REG1A, IGFBP5, CIMAP1D, LRP2, BPIFA1, AK8, MRGPRX4, ASIP, SERTAD3, SSTR5, FOSB, CPNE5, IFNA14, ZC3H7B, CLN5, PASD1, FOXC2, PHLDB2, GRIN3A, ESM1, C1orf87, C14orf180, CEACAM4, CRISP3, KCNA3, TTC29, MINPP1, PDLIM3, TLR7, OPALIN, TCF7L1, MT-ND2, NCDN, ACTC1, PTPRT, GSTA3, NPTX2, OR5P2, SCAF1, MAGEB4, SACK1C, HDAC5, ODF4, DGKG, HORMAD1, LRRC46, TAF2, SP5, SLITRK4, UBE2B, MAP1LC3A, PGBD1, CYP1A1, KLK10, ZNF362, RIT1, ANKLE1, DLEU7, MOCS3, SERPINB7, DNASE1L3, LCE2B, PLAAT5, UBE2NL, ASB14, PLAAT2, BBS4, MS4A1, IDH3A, MT-CO2, SCG3, PGD, TMEM150B, FRMD6, EGR4, ERAP1, RLN3, GPR63, TENT2, FAM110B, AVPR1A, GIGYF1, GFRA4, TGFA, FYB2, CASQ1, ZNF556, CFAP97D1, IRF4, MSL2, DRC2, THEMIS, LCNL1, ZNF423, ART4, TENT4B, GINS3, LEO1, CFAP107, TSHZ3, TTC6, PRRT2, OR1I1, AMELY, C8orf33, ATP6V1G2, SLC29A1, DNTT, GABRA4, TREML4, PCIF1, ZSWIM7, RAVER2, ASXL3, PRSS3, IL6R, ARHGEF12, POU5F2, TIFA, ENTREP2, ERV3-1, PRSS58, SLC16A14, OMD, WDR38, TAFA2, C20orf96, HOXB9, DPF2, CASP4, RPA4, CD52, SLC6A17, AQP2, LMX1A, PKD1L1, PON3, BSG, DNAJC7, LCAT, OR5H1, SYT7, CRHR2, TFAP2D, PTPRCAP, NKX6-3, TFAP2C, SLCO1B3, FRS3, GABPA, ZFP92, CYP4F3, GPR85, C6, TMEM168, PSORS1C2, KLHL10, PRG3, TEKT3, ACOT12, ISLR2, SLC10A2, SLITRK3, KRTAP9-8, SLC35D3, SLC35F3, SLCO1B1, CISH, SCN4A, CLN8, BBLN, GADD45G, FXYD7, ITGA2, FGF10, GFUS, TNFRSF10A, OR51I2, GPR50, SI, TRIM42, GABRG3, SERPINB13, LDLRAD3, PLA2G5, NTS, HLA-DQB1, STOML3, AADACL2, FOXL1, USH1G, TRPV5, RORA, AHCY, KDM1A, KRT71, TMEM59L, FBN1, LY6G6C, TMEM169, NPY1R, SOCS6, COX19, COL21A1, MRPL23, P2RY12, SIM1, BCL9, OR3A3, CXCL5, NEUROD6, MC5R, CNPY4, PXDNL, HOXB8, CMIP, PLA2G7, MPO, DPPA4, TREML2, FCRLA, PON2, NCAN, DNMT3L, SLC30A3, LOC389831, CLVS2, PRODH2, OR1E1, CYSLTR2, DDR2, ALDH1L1, ZCCHC3, SPIRE2, CLASRP, ARHGEF33, SMCO1, AIF1L, IL18BP, SH3PXD2B, CYP27A1, MN1, P2RY13, PLA2G12B, RLBP1, TMEM95, ATF6B, CCDC169, CIMIP2B, OAS1, SPMIP6, NTSR1, KRT74, GUCA2B, SPG7, CCL18, GNAT1, RIBC2, GBP3, IL11, MRGPRX3, IFI27, KRTAP4-11, IFNA7, TNRC6A, KRT79, MAN2B1, ACTN2, SFXN2, SPATA12, SSTR3, PGF, KCNK9, KCNIP2, CHRM4, NPFFR2, KITLG, SLC22A13, ZDBF2, SLC16A4, FUT5, CHRNG, GNG13, OTX2
